Paper: PMC4618619
Gene lists read by software from the paper's tables and supplementary files (Rummagene). Names were converted to human gene symbols, whatever the organism studied; row order is not kept.

Column: cam40004-1484-sd2.xlsx-supplementaryTab_S2-gene
Caption: callers (Fig.2A). After passing through the filtration system, only 220 mutations were retained (Fig.2B; **Table S2**)
Genes (87): ADGRA2, ALK, APC, AR, ATM, BRCA2, CASP8, CASZ1, CBL, CCNL1, CDH2, CDK4, CEACAM5, CHEK2, CREBBP, CRKL, CROCC, CSMD1, DAPK1, DDX3X, EGFR, EMSY, EPHA5, EPHA7, EPHB1, EPHB4, ERBB2, FBXW7, FGFR2, FGFR4, FLT1, FLT4, FOXP4, GNAQ, HNF1A, HSP90AA1, IGF1R, IGF2R, IKBKE, JAK2, KDR, KRAS, LRP1B, LTK, MED1, MET, MITF, MLH1, MRE11, MTOR, MUC1, MYB, MYH15, NF1, NF2, NFIB, NOTCH2, NOTCH3, NOTCH4, PARP1, PDGFRA, PIK3CA, PIK3R1, PLCG1, PRDM9, PTCH1, PTK2, PTK2B, PTPN11, PTPRD, RAF1, RARB, RB1, RPTOR, SMAD3, SMARCA4, SMO, TENM1, TET2, TGFBR2, TNFRSF10C, TP63, TP73, TSC1, TSC2, TSHR, WT1

Column: cam40004-1484.nxml--Coding_effect
Caption: Among other actionable genes, deleterious missense mutations were observed in ALK (n = **4**)  Deleterious mutations found in actionable genesALKAREGFRERBB2KRASMETmTORPDGFRARAF1
Genes (13): CEACAM5, CHEK2, CREBBP, EPHA5, FBXW7, FGFR2, FGFR4, MLH1, MYH15, NF1, NF2, NOTCH2, RB1

Column: cam40004-1484.nxml--Gene
Caption: Among other actionable genes, deleterious missense mutations were observed in ALK (n = **4**)  Deleterious mutations found in actionable genesALKAREGFRERBB2KRASMETmTORPDGFRARAF1
Genes (8): ALK, AR, EGFR, ERBB2, KRAS, MET, PDGFRA, RAF1
